Source: Rummagene, which extracts columns of genes from supplementary tables. Genes are given as human symbols even where the study used another organism, and not in the table's order.

Genes (6): SETD2, TP53, PTEN, EGR1, PAX5, STAT3
Column: fimmu-13-793096.nxml--TFs
Caption: maturation and anti-inflammatory signaling in phagocytes and inflammatory responses related to cancer (71, 72). **Table 1**  Transcription factors regulated by apurinic/apyrimidinic endonuclease 1/redox effector factor 1 (APE1/Ref-1) and their functions in the immune responseNF-κBAP-1STAT3HIF-1EGR1P53PAX5PTEN

Paper: PMC8918667
